Paper: PMC7590232
Source: Rummagene, which extracts columns of genes from supplementary tables. Genes are given as human symbols even where the study used another organism, and not in the table's order.

Column: v1.xml-Table_5-Gene
Genes (7): FBN1, POLD1, ZMPSTE24, CAV1, PIK3R1, PSMB8, LMNA
